Paper: PMC7481443
Gene lists read by software from the paper's tables and supplementary files (Rummagene). Names were converted to human gene symbols, whatever the organism studied; row order is not kept.

Column: fendo-11-00529.nxml--Hormone
Caption: organism, phylum, class, and order and were tabulated and their accession numbers were recorded (**Table 1**)  List of Sequences used to construct phylogenetic treesCRF FAMILYCRFTCNSVGUCNUCN2UCN3UIDH 31DH 40DHCALCITONIN FAMILYCALCCGRP1CGRP2AmylinADMADM2SECRETIN FAMILYGHRHGIPGCGPACAPSCTVIPOTHERNPYINSTCAP1TCAPTCAP2TCAP3TCAP4
Genes (16): INS, UCN, GHRH, CALCB, ADM2, CALCA, GCG, SCT, TCAP, GIP, UCN2, ADM, NPY, UCN3, VIP, MICU1
